Gene lists read by software from the paper's tables and supplementary files (Rummagene). Names were converted to human gene symbols, whatever the organism studied; row order is not kept.

Genes (21): C5, C2, F7, F2, F10, C9, PSMD1, BRI3, C7, F3, RPS5, C6, F11, F12, ATP5PF, F5, C12orf57, F9, C3, F8, C4A
Column: Table3.xlsx-MISEV2023_Items-Unnamed_4

Paper: PMC13781722
